Paper: PMC12568708
Source: Rummagene, which extracts columns of genes from supplementary tables. Genes are given as human symbols even where the study used another organism, and not in the table's order.

Column: Table3.xlsx-diffGenes-GeneSymbol
Genes (1210): AAAS, AARS1, ABCC2, ABCD3, ABCF3, ABHD10, ABL1, ACAD9, ACADS, ACADSB, ACAT1, ACAT2, ACIN1, ACO1, ACOT13, ACP2, ACTB, ACTL6A, ACTR1A, ACTR3, ACYP1, ADAR, ADGRE5, ADH1B, ADIRF, ADPGK, ADSL, ADSS2, AFG3L2, AGK, AGTRAP, AHNAK, AIRIM, AK2, AK3, AKAP12, AKR1A1, AKR1B1, ALB, ALDH16A1, ALDH18A1, ALDH9A1, ALG3, ALG5, ALG6, ALYREF, ANGPTL4, ANKAR, ANKFY1, AP1B1, AP1M1, AP2A2, AP2B1, AP3S1, API5, APLP2, APMAP, APOA4, APOB, APOE, APOM, APRT, ARAP1, ARCN1, ARFIP1, ARIH1, ARL6IP5, ARMC8, ARPC1A, ARPC3, ARPC5, ASPH, ATL3, ATM, ATOX1, ATP2A2, ATP5F1A, ATP5F1B, ATP5F1C, ATP5F1D, ATP5ME, ATP5MF, ATP5MG, ATP5MJ, ATP5MK, ATP5PB, ATP5PD, ATP5PF, ATP6AP1, ATP6V0A1, ATP6V0D1, ATP6V1A, ATP6V1B2, ATP6V1D, ATP6V1E1, ATP6V1G1, ATRN, AZGP1, B3GAT3, B4GALT3, BAG2, BAX, BCAP31, BCLAF1, BID, BKGD, BPNT1, BRIX1, BRK1, BROX, BUB3, C11orf68, C12orf57, C16orf96, C1GALT1, C1QBP, C3AR1, CAB39L, CACYBP, CADM4, CALCOCO2, CALML5, CALR, CALU, CAPN7, CAPRIN1, CARM1, CARMIL1, CARS1, CASK, CAST, CAT, CBX1, CC2D1A, CCDC47, CCDC51, CCDC6, CCNB1, CCT4, CCT5, CCT6A, CCT8, CD40, CD46, CD58, CD68, CDC37, CDH19, CDIPT, CDK11B, CDK5RAP3, CELF1, CEMIP2, CEP290, CERS2, CETN2, CFI, CFL1, CFL2, CHCHD3, CHID1, CHMP1A, CHMP1B, CHMP5, CHMP6, CHP1, CHST13, CHTF8, CIB1, CIT, CKAP4, CLDN3, CLDN7, CLN5, CLPP, CLPTM1, CMTM6, CMTM8, CNDP2, CNN2, CNPY3, COA3, COBL, COG1, COL6A1, COPG1, COPS3, COPS4, COPZ1, COQ9, CORO1A, CORO1B, COX15, COX20, COX4I1, COX5A, COX5B, COX6C, COX7A2, COX7A2L, COX7C, COXFA4, CP, CPD, CPNE2, CPOX, CPSF6, CPT1A, CREG1, CRELD2, CRIP2, CRKL, CRLF3, CRNKL1, CRYAB, CRYZ, CS, CSRP1, CTBP1, CTBP2, CTNNBL1, CTSA, CTSC, CTSZ, CTTN, CUL1, CUL3, CUL4A, CUL5, CUX2, CYB5B, CYB5R3, CYBA, CYBC1, CYC1, CYCS, CYRIB, DAAM2, DAD1, DAG1, DAGLB, DCBLD2, DCD, DCPS, DCTN3, DCTN4, DCXR, DDAH1, DDAH2, DDB1, DDOST, DDRGK1, DDX21, DDX27, DDX39A, DDX47, DENR, DEPDC1B, DGAT1, DHCR24, DHCR7, DHFR, DHODH, DHRS7, DHX29, DIPK2A, DIRAS2, DKC1, DLD, DLST, DNAJB11, DNAJC11, DNAJC16, DNAJC19, DNAJC3, DNAJC9, DNASE2, DNM1L, DPM1, DPY30, DPYSL2, DPYSL3, DRG1, DSC1, DYNC1I2, DYNC1LI1, DYNLRB1, EBNA1BP2, EBP, ECH1, ECHS1, ECI1, ECI2, EDF1, EEF1B2, EEF1D, EEF1E1, EFHD2, EFNB1, EFR3A, EIF1, EIF2S1, EIF3CL, EIF3F, EIF3G, EIF3H, EIF3I, EIF3M, EIF4G3, EIF5A, EIF6, ELOVL1, EMC1, EMC10, EMC6, EMC8, EML2, EML4, ENDOD1, ENPP4, ENTPD2, EPHA2, EPHB4, EPHX1, ERBB2, ERBIN, ERCC6L, ERGIC3, ERH, ERLIN2, ERO1A, ERP29, ERP44, ESRP1, ESYT1, ETF1, ETFA, EVPL, EXOC2, EXOC6B, EXOC7, EXOSC4, EXOSC9, EXTL2, F11R, F13A1, F13B, F3, FAF2, FAM120C, FAM177A1, FAM241B, FAM91A1, FARSA, FARSB, FAS, FAU, FBXL2, FDFT1, FDPS, FEN1, FH, FIBP, FKBP2, FKBP3, FLG2, FLOT1, FLOT2, FNTA, FOLR1, FRYL, FSHR, FSIP1, FTO, FTSJ3, FUBP1, FUBP3, FUCA2, FUS, G3BP1, GABARAPL2, GALK1, GALNT7, GANAB, GART, GBF1, GCLC, GCNT3, GDAP1, GEMIN4, GGH, GHITM, GJC1, GLG1, GLO1, GLRX, GLTP, GLUD1, GLUL, GMDS, GMPS, GNG5, GNG7, GNPDA1, GNS, GOLM1, GOLT1B, GOT1, GOT2, GPAA1, GPAT3, GPD2, GPHN, GPRC5C, GRAMD1C, GRPEL1, GRSF1, GRWD1, GSR, GSTO1, GTF2F1, GTF3C1, GYS2, H1-0, H1-10, H2AC19, H2AX, H2AZ1, H3-3B, H3C6, H4C1, HABP2, HACD3, HACL2, HADHA, HADHB, HARS1, HAT1, HCCS, HDLBP, HEBP2, HECTD1, HEXB, HGD, HGS, HIBADH, HINT1, HINT2, HK1, HK2, HLA-DRB1, HM13, HMBS, HMG20B, HMGA1, HMGA2, HMGB1, HMOX1, HNRNPAB, HNRNPDL, HNRNPH2, HNRNPR, HP1BP3, HRG, HS2ST1, HSD17B10, HSD17B11, HSD17B12, HSD17B4, HSDL1, HSP90B1, HSPA4, HSPD1, HSPE1, HSPH1, HUWE1, HYOU1, HYPK, ICAM4, IDH2, IER3IP1, IFNGR1, IGF2BP1, IGF2BP3, IKBIP, IL2RB, ILF2, ILF3, IMMT, IMPA1, IMPDH2, IPO5, IPO9, ISOC1, ITGA5, ITGA7, ITGB3, ITGB5, ITPA, ITPR3, ITPRID2, JAGN1, JAKMIP3, JCHAIN, JPT1, JTB, KCTD5, KDSR, KHDRBS1, KHSRP, KIAA0040, KIAA0825, KIAA2013, KITLG, KNG1, KPNA3, KRT6A, KRT6B, KRT77, KRT84, KRTCAP2, KYAT3, LACTB2, LAMA5, LAMB1, LAMC1, LAPTM4B, LARS2, LBR, LCLAT1, LEKR1, LEMD2, LETM1, LIMK2, LIMS1, LIPH, LMAN2, LMAN2L, LMNB2, LNPEP, LONP1, LONP2, LOXL2, LPCAT1, LPCAT3, LRBA, LRP5, LRP6, LRPAP1, LRRC59, LRRC8A, LSM7, LSR, LTK, LYPLA1, LYPLA2, LYST, MAD2L1, MAGED2, MAGOHB, MAGT1, MAIP1, MAMDC2, MAN1A1, MAN2A1, MANF, MAOB, MAP1B, MAP1LC3B, MAP4, MARCKS, MARCKSL1, MAT2B, MBLAC2, MCAT, MCCC2, MCU, MDH2, ME1, ME2, MEAK7, METAP1, METTL15, MFN1, MGME1, MGST1, MGST2, MGST3, MIMS1, MIPEP, MITD1, MIX23, MLEC, MOB3A, MOGS, MOV10, MPDU1, MPO, MPZL2, MRPL12, MRPL15, MRPL21, MRPL37, MRPL38, MRPL4, MRPL43, MRPL50, MRPS16, MRPS27, MRPS33, MRPS5, MRPS6, MSH6, MSMO1, MST1, MT-ATP6, MT-CO2, MT-CYB, MT-ND2, MT-ND3, MT-ND4, MT-ND5, MT-ND6, MTA1, MTAP, MTCH1, MTCH2, MTDH, MTFP1, MTHFD1L, MTPN, MTX2, MUC19, MVB12A, MVD, MYBBP1A, MYG1, MYH10, MYL12B, MYL6, MYO1B, MYO1D, NAA10, NAA50, NANS, NAP1L4, NAPA, NAPG, NARS2, NASP, NCLN, NDFIP1, NDFIP2, NDRG1, NDRG3, NDUFA10, NDUFA12, NDUFA13, NDUFA3, NDUFA5, NDUFA7, NDUFA8, NDUFA9, NDUFAB1, NDUFAF3, NDUFAF4, NDUFB1, NDUFB10, NDUFB11, NDUFB3, NDUFB4, NDUFB5, NDUFB6, NDUFB7, NDUFB8, NDUFB9, NDUFS2, NDUFS3, NDUFS5, NDUFS7, NDUFS8, NDUFV1, NDUFV2, NDUFV3, NECAP2, NENF, NEO1, NFU1, NHERF2, NIT2, NKIRAS2, NME1, NME3, NOMO2, NOP2, NOTCH2, NPC1, NPC2, NPLOC4, NPM3, NSUN4, NT5DC2, NT5DC3, NTSR1, NUCB1, NUCB2, NUCKS1, NUDC, NUMA1, NUP155, NUP43, NUP54, NUP62, NUTF2, OAS2, OAT, OCIAD1, OGA, OGFOD1, OGFOD3, OPA1, OR1M1, OR5AC2, OS9, OSBPL8, OSTC, OXA1L, OXCT1, P4HA2, P4HB, PAAF1, PABPC1, PABPN1, PAF1, PAFAH1B2, PAM, PAXX, PBDC1, PCK2, PDCD5, PDCL3, PDIA3, PDIA4, PDIA5, PDIA6, PDLIM1, PDXP, PERP, PEX16, PFAS, PFDN1, PFDN2, PFDN4, PFDN5, PGAM5, PGLS, PGM2, PGM2L1, PGRMC1, PGRMC2, PHB1, PHB2, PHF5A, PI4K2A, PIGS, PIGT, PIK3R2, PIP4K2C, PIP4P1, PIR, PLAU, PLBD2, PLCB3, PLCD1, PLEKHA4, PLG, PLGLB1, PLOD1, PLOD2, PLOD3, PLPBP, PLPP1, PMPCA, PNPO, POLR2L, POMP, PON2, POR, PPA1, PPA2, PPAN-P2RY11, PPAT, PPIB, PPIC, PPIF, PPME1, PPP1R9B, PPP2CA, PPP5C, PPP6C, PRAG1, PRCP, PRDX3, PREB, PREP, PREX2, PRIM2, PRKAA1, PRKCQ, PRKCSH, PRNP, PROCR, PROM1, PRPF8, PRPS2, PRPSAP1, PRSS2, PRSS3, PSD, PSMA7, PSMB2, PSMB4, PSMB5, PSMB9, PSMD13, PSMD14, PSMD3, PSMD7, PSMD8, PSMD9, PSME3, PSPC1, PTBP2, PTCD3, PTDSS2, PTMS, PTPA, PTPN11, PTPN23, PTPRA, PTPRM, PTRH2, PUF60, PWP1, PXDN, PYCR1, PYCR2, PYGL, QNG1, QSOX1, QSOX2, QTRT1, RAB12, RAB15, RAB6A, RAB8A, RAB9A, RABGGTB, RAD23A, RAD23B, RAP2C, RBM12, RCC1, RCE1, RCN1, RCN2, RDX, REEP5, RER1, RETREG3, RHOB, RHOC, RHOT2, RIDA, RNF126, RNF149, RNF8, RNH1, RNPEP, RNPS1, ROR2, RP2, RPA2, RPL12, RPL13, RPL23A, RPL24, RPL26, RPL27, RPL37A, RPL8, RPL9, RPLP0, RPLP1, RPN1, RPN2, RPS11, RPS12, RPS13, RPS14, RPS15, RPS16, RPS21, RPS27, RPS27L, RPS28, RPS3A, RPS6KA2, RPS7, RPSA, RRBP1, RSL1D1, RSU1, RTCA, RTRAF, RUFY1, RUSF1, S100A14, SARS1, SBF1, SCAF8, SCAMP1, SCAMP3, SCARB1, SCARB2, SCD, SCFD1, SCP2, SCYL1, SDC4, SDF2, SDF2L1, SDF4, SDHA, SDHB, SDHC, SEC11A, SEC11C, SEC24C, SEC31A, SEC61A1, SEC61B, SEC61G, SEC63, SEL1L, SELENOI, SELENOM, SELENOT, SEPTIN11, SEPTIN7, SEPTIN8, SERPINA3, SERPINB1, SERPINB5, SERPINB9, SERPINH1, SF3A1, SF3A2, SF3A3, SF3B2, SF3B4, SF3B5, SFPQ, SFXN1, SFXN4, SGTA, SH3BGRL, SH3GL1, SH3GLB2, SHMT2, SHPK, SIAE, SIGMAR1, SLC11A2, SLC12A7, SLC17A5, SLC1A3, SLC1A4, SLC25A1, SLC25A10, SLC25A11, SLC25A12, SLC25A22, SLC25A3, SLC25A4, SLC25A5, SLC25A6, SLC29A1, SLC2A13, SLC31A1, SLC35E1, SLC38A10, SLC38A3, SLC39A11, SLC46A1, SLC4A2, SLC4A7, SLC67A1, SLC6A9, SLC75A1, SLC7A11, SLC9A6, SMARCC2, SMC1A, SMC4, SMU1, SMYD5, SNF8, SNRNP200, SNRPD3, SNRPE, SNRPG, SNU13, SNX17, SNX27, SOAT1, SOD1, SOD2, SPAG9, SPCS1, SPCS2, SPCS3, SPINT1, SPINT2, SPNS1, SPP1, SPP2, SPPL2A, SPR, SPTLC1, SQOR, SRP9, SRPK1, SRPRA, SRSF1, SRSF11, SRSF2, SSBP1, SSR1, SSR3, SSR4, ST14, STAM, STAMBP, STAT3, STIM1, STING1, STIP1, STMN1, STOML2, STON2, STRBP, STRN3, STT3A, STT3B, STX7, STXBP2, SUMF2, SUN2, SURF1, SURF4, SUSD2, SVIP, SWAP70, SYNCRIP, SYNGR1, SYNJ2BP-COX16, SYT1, SYT7, SYVN1, TAF4B, TAOK1, TAPBP, TBCA, TBCB, TBCE, TBL1XR1, TBL2, TCERG1, TCIRG1, TECR, THAP12, THEM6, THOC3, THOP1, THRAP3, TIMM13, TIMM17A, TIMM23, TIMM50, TKFC, TLCD1, TM9SF3, TM9SF4, TMBIM6, TMCO1, TMED1, TMED10, TMED4, TMED5, TMED9, TMEM106B, TMEM138, TMEM14C, TMEM164, TMEM165, TMEM167A, TMEM181, TMEM192, TMEM205, TMEM214, TMEM222, TMEM256, TMEM258, TMEM33, TMEM41A, TMEM43, TMEM65, TMEM70, TMEM87B, TMEM97, TMOD3, TMPO, TMSB10, TMTC3, TMX1, TNFRSF6B, TNPO3, TOM1L1, TOMM22, TOMM40, TOMM5, TOMM7, TOMM70, TOP1MT, TOR1AIP1, TOR1B, TPR, TRAM1, TRIP10, TRIP13, TSN, TSPAN3, TTN, TTYH2, TUBAL3, TUBG1, TWF2, TXN2, TXNDC12, TXNDC5, TYMP, U2AF2, UBA1, UBA2, UBA3, UBE2E3, UBE2G1, UBE2I, UBE2K, UBFD1, UBLCP1, UBQLN1, UFD1, ULK1, UQCC1, UQCR10, UQCRB, UQCRC2, UQCRFS1, UQCRH, UQCRQ, USO1, USP14, VAC14, VAPA, VAPB, VARS1, VDAC1, VDAC2, VDAC3, VGF, VKORC1, VKORC1L1, VMA21, VPS25, VPS33B, VPS35, VPS37C, VPS4B, WARS1, WBP2, WDR1, WDR18, WDR3, WDR36, WDR43, WDR44, WDR5, XPNPEP3, XRN2, YBX1, YIF1B, YIPF2, YIPF5, YIPF6, ZDHHC23, ZMPSTE24, ZNF33A, ZYX

Column: Table4.xlsx-Sheet1-GeneSymbol
Genes (46): BANF1, CLIC1, COPA, CSNK2A2, CSNK2B, FLOT2, GSN, H2AC18, H2AC6, H2AZ2, H3C15, H4C1, HBA1, HNRNPUL2, HRNR, MYH10, MYH9, MYL6, NOP58, OGT, PPP2R2A, PRPF8, PYGB, RPA1, SACK1H, SCYL2, SNU13, SPIN1, SSRP1, STAT3, STING1, SUPT16H, SYBU, TAF12, TAF4, TBP, THEM6, TMOD3, TPM4, TRIM28, USP15, UTP18, UTP6, VTN, WRNIP1, YWHAE
